Paper: PMC12032801
Gene lists read by software from the paper's tables and supplementary files (Rummagene). Names were converted to human gene symbols, whatever the organism studied; row order is not kept.

Column: 12967_2025_6485_MOESM2_ESM.xlsx-Sheet4-Unnamed_1
Genes (10): VEGFA, ZEB1, FLT1, CXCL2, CCL3L3, PLA2G12A, VEGFB, PTK2, PLA2G4A, DPP4
